Paper: PMC8645923
Source: Rummagene, which extracts columns of genes from supplementary tables. Genes are given as human symbols even where the study used another organism, and not in the table's order.

Column: mmc5.xlsx-Sheet1-gene_symbol
Caption: Multimedia component 5
Genes (64): ABCC4 ABR ASPH AXL BANP CANX CCDC134 CCNY CERS6 CFAP97 CHCHD6 CHD1L CHD6 CNN2 ECPAS ECSIT EPHA2 ERC1 ERI3 EXOC6 FANCA FBXO9 GCLM HADHB HP1BP3 ITCH ITPRID2 KDM4B LPGAT1 LRP6 MCTP1 MIMS1 MRPL2 NEK4 NFIC PDS5A POLQ PPP1R12C PPP1R13B QTGAL RBM23 RCL1 RELB RTN4 SAE1 SEPTIN9 SKA3 SNX13 SPIDR ST3GAL3 STX6 TBC1D8 TBCD TIMD4 TMEM67 UBQLN1 WDPCP WNK1 WSCD1 YY1AP1 ZBTB46 ZNF652 ZNFX1 ZSWIM4

Column: mmc3.xlsx-Sheet1-gene
Caption: Multimedia component 3
Genes (1099): A3GALT2 A4GALT ABCD1 ABHD12B ABHD17C ABTB1 ACACB ACBD7 ACRV1 ACSL6 ACVR1C ACVR2B ADAM8 ADAMTS15 ADAMTS19 ADAMTS4 ADGRA2 ADGRB3 ADGRG1 ADGRL4 ADM5 ADPRHL1 AEN AFF2 AGT AIF1L AJM1 AKAP3 AKR7A2 AKR7L ALDH8A1 ALKBH5 ALPK2 ALS2CL AMH AMIGO1 ANGEL1 ANKLE1 ANKRD11 ANKRD55 ANKRD61 ANLN AOC3 AOX1 AP3M2 APH1B APLN APOBEC2 APOE ARHGAP21 ARHGAP24 ARHGAP30 ARHGAP31 ARHGAP44 ARHGEF16 ARHGEF9 ARID3C ARL10 ARL11 ARL13A ARSA ASAP3 ASB2 ASPNAT ASRGL1 ASZ1 ATG4A ATP10A ATP13A3 ATP1A2 ATP1A3 ATP2A3 ATP5F1A ATP6V0A2 ATPSCKMT B3GALNT1 B3GALT5 B3GNT7 BACH2 BAHCC1 BATF2 BAZ1A BCAS4 BCO1 BECN1 BEGAIN BFSP1 BICD1 BICD2 BMF BMP2 BMP8B BMS1 BSPRY BST2 BTBD2 BUD13 C11orf71 C17orf67 C19orf33 C1QL1 C1orf162 C2CD4C C2orf92 C3orf80 C6orf58 C7 C7orf57 C9orf78 CA2 CACTIN CAMLG CASP6 CASP7 CASTOR1 CAVIN1 CBX5 CCDC159 CCDC184 CCDC28B CCDC32 CCDC80 CCER2 CCL2 CCL27 CCL5 CCM2 CCNA1 CCND1 CCNG2 CCR7 CD163L1 CD27 CDC20 CDC25B CDCA4 CDH23 CDK14 CDK2 CDKN1A CDKN2B CDRT4 CEBPA CELSR2 CEND1 CENPV CEP131 CEP164 CERS2 CERS4 CERS6 CFAP184 CFAP251 CFAP36 CFAP52 CFAP99 CHD5 CHDH CHORDC1 CHRM4 CHST15 CHSY3 CIMIP2A CIRSR CKB CLDN23 CLDN5 CLGN CLIC2 CLIP1 CLIP2 CLMB CLOCK CLTB CMPK2 CMTM4 CNKSR1 CNNM3 CNNM4 CNOT12 CNOT6 CNTD1 CNTF CNTRL COL11A1 COL13A1 COL15A1 COL1A1 COL3A1 COL4A1 COL5A2 COL9A2 COMMD3 COX7A2L CRABP2 CREB3 CRYBG2 CSK CST1 CTIF CTSH CTSK CTSV CTTN CX3CL1 CXCL1 CXCL14 CXCL16 CYB5R2 CYP1B1 CYP26B1 CYP27B1 CYP2E1 CYTH1 DAB2IP DAPK2 DAW1 DBF4B DBN1 DCAF6 DCLK2 DCTD DDC DDO DENND3 DENND5A DENND6B DENR DEPDC1B DFFB DHDH DHRS13 DHRS3 DHX37 DIPK2A DIRAS1 DLG5 DLGAP3 DLL3 DNA2 DNAAF11 DNAH6 DNAJA4 DNAJC30 DNAL4 DNASE1L1 DOCK1 DOCK8 DPH3 DPYSL3 DQX1 DRP2 DSE DSTYK DTD2 DTX4 DUSP19 DUSP2 DUSP3 DUSP9 E2F2 E2F7 ECI1 EFNA1 EFNB3 EHD2 EHD4 EID2B EIF4A3 EIF5A2 ELF3 ELFN2 ELOA EMC6 EME1 EML5 EN1 ENDOU ENHO ENKUR ENO2 ENPP1 ENPP3 ENSA EOMES EPB41L1 EPB41L4B EPHX4 EPN1 EPOP EPX ERAS ERCC5 ERFE ERMP1 ESM1 ETFRF1 ETV7 EVI5L EVPL EXOC4 EXOC6 EXOC7 F12 FA2H FAAH2 FAHD1 FAM110C FAM114A1 FAM124A FAM169A FAM171A1 FAM219A FAM234B FAM3A FAM3C FAM43A FAM81A FAT2 FAT4 FBXL16 FBXL22 FGF18 FGFBP2 FGFR3 FICD FKRP FMC1 FMO2 FNBP1 FNBP1L FNDC5 FOXM1 FOXP2 FOXP4 FRAT2 FRMD8 FRMPD3 FUBP3 FUOM FUS FYCO1 G3BP2 GABRG2 GADD45A GAL3ST1 GAL3ST3 GALNT12 GAN GANAB GAREM2 GARIN1A GARIN4 GAS1 GBP3 GCH1 GCNT7 GDF11 GDF15 GDPD2 GDPD5 GGACT GGN GIPR GJA5 GJB2 GJD3 GLDC GLDN GNAI2 GOLGA2 GOSR1 GP1BB GPAT4 GPC5 GPLD1 GPR157 GPR55 GPR63 GPRIN3 GRIA4 GRID2 GRID2IP GRIN2D GTF3A GYS1 H1-2 H2AJ H2BC12 H2BC21 H2BC5 H3C10 H3C6 H4C13 HABP4 HADH HBA2 HBB HBP1 HDAC9 HDGFL2 HES6 HEXIM1 HEY2 HGFAC HIC1 HIP1 HIPK3 HLA-DOB HMG20B HOGA1 HOXA7 HOXB3 HOXC13 HOXC9 HPDL HSD11B2 HSD17B14 HSDL2 HSPA12A HYPK IFFO2 IFI27 IFI44L IFNLR1 IFT52 IGFBP3 IGFBP4 IGSF6 IL1R2 IL21R IL22RA1 IL2RB IL33R IL6 IMPA2 IMPG1 INAVA INHBA INO80C INSIG1 IPMK IQANK1 ISOC1 ITGA11 ITGAM ITGAX ITGB3 ITGB8 ITPKA ITPKB ITPR2 JAM3 JDP2 JSRP1 JUP KBTBD11 KBTBD6 KCNAB2 KCNE5 KCNH2 KCNIP2 KCNJ14 KCNJ16 KCNK2 KCNK6 KCNMA1 KCTD15 KCTD21 KDM6B KHK KIAA0040 KIAA1217 KIAA1755 KIF12 KIF14 KIF18B KIF1C KIF3C KIFC3 KISS1R KITLG KLC1 KLHDC10 KLHDC3 KLHL14 KLHL42 KMO KPNA5 KRABD2 KRT81 KSR2 LAMP1 LAMTOR1 LBR LCN12 LDB3 LEF1 LEKR1 LEPR LHFPL6 LILRB3 LIMCH1 LIMS3 LIPC LMNB1 LMTK1 LMTK3 LONP1 LPCAT1 LPGAT1 LRCOL1 LRP11 LRP1B LRPPRC LRRC26 LRRC32 LRRC58 LRTM3 LZTS3 MACF1 MAGEB2 MAGEC3 MAML3 MAMSTR MAP1A MAP2K6 MAP4K4 MAP4K5 MAP6D1 MAPK10 MAPK6 MARK4 MB MBD5 MCF2L MCM2 MDM2 ME1 MED1 MED11 MEGF6 MEIS3 MELK MESP1 METRN MFAP3L MFN1 MFSD2A MGAT4B MICAL2 MICAL3 MINAR1 MISP MKRN3 MMP10 MMP15 MMP19 MMP9 MMRN2 MOAP1 MOB3B MOB3C MR1 MRFAP1 MRFAP1L1 MROH6 MROH8 MRPS27 MSANTD1 MSI1 MSRB3 MSX2 MT-ATP6 MT-ATP8 MT-CO1 MT-CO2 MT-CO3 MT-CYB MT-ND1 MT-ND2 MT-ND3 MT-ND4 MT-ND4L MT-ND6 MTA1 MTARC1 MTX3 MUSTN1 MVB12B MXD4 MYH9 MYO10 MYO18A MYO18B MYO1B MYO9B MYOC MYPOP NALF1 NCALD NCK1 NCOA5 NDUFA1 NDUFS2 NECAB2 NECTIN1 NEFL NEGR1 NEIL1 NEIL2 NEK10 NEO1 NET1 NEURL1B NFATC2 NFE2L1 NFKB1 NHS NIBAN1 NIM1K NIPAL2 NKD1 NKPD1 NLRC3 NMU NOL9 NOSTRIN NOTUM NOX1 NPIPB12 NPM2 NPR1 NPR3 NR4A1 NRARP NRBP2 NSUN2 NT5DC3 NT5M NTN4 NTNG1 NUCKS1 NUDT17 NUDT22 NUP214 NUP43 NXPH4 ODAD3 OGFR ONECUT1 OPRL1 OPTN ORAI3 OSBPL5 OXCT2 P2RY6 PADI3 PADI4 PAFAH1B2 PALM3 PANO1 PANX2 PAQR9 PARM1 PARP12 PASK PBX1 PBXIP1 PCBD2 PCDH19 PCDHB15 PCDHB16 PCK2 PCLO PCNX3 PDCD4 PDE4A PDIK1L PDK3 PDZD4 PFKFB2 PFKL PHF1 PHLPP2 PHTF1 PIERCE1 PIF1 PIM3 PIP5KL1 PKDCC PKP3 PLCXD1 PLD2 PLEKHG4 PLEKHJ1 PLK1 PLPP6 PLPPR5 PLSCR3 PLSCR4 PLXNC1 PMEPA1 PMP22 POLD4 POLR2D POLR3GL POMK POU3F2 PPAT PPL PPP1R9B PPP3CB PPP6R2 PRDM6 PRELID2 PREX1 PRICKLE1 PRKG2 PRKN PRMT2IP PRMT6 PROZ PRRT3 PRTG PRXL2A PSG11 PSG6 PSMD4 PSPN PTBP3 PTGES PTGR2 PTGS1 PTK6 PTPN11 PTPN9 PTRH1 PTX3 PVRIG PXDNL PYY R3HCC1 RAB11FIP3 RAB13 RAB15 RAB27B RAB40B RAB43 RAB4B RAB5A RABEP2 RABL2B RABL6 RACGAP1 RAD23A RALGPS2 RAP2A RAP2C RARRES2 RASGRF2 RASGRP1 RASL11A RASL11B RASSF5 RBM14 RBMS3 RBPMS2 RCOR2 REEP1 REEP4 REP15 RET RFX7 RGCC RGS19 RGS2 RHOJ RHOV RIMBP3 RIMKLA RMND5A RND1 RNF225 RNF38 RORB RPL26L1 RPP25 RPRM RPS2 RPS6KL1 RRAD RRAS2 RRBP1 RRM2 RRN3 RTN4RL2 RTTN S100A14 S1PR1 SAA1 SACK1E SAMD15 SAPCD2 SART1 SBSPON SCAMP5 SCARA5 SCARF1 SCIMP SDC1 SDC3 SEBOX SEC14L1 SEMA3B SEMA3E SEMA3G SERPINA5 SERPINB7 SERPIND1 SERPINI1 SETD7 SFT2D2 SH2D2A SH2D7 SH3PXD2B SH3RF2 SH3TC1 SH3TC2 SHANK3 SHOC1 SHROOM3 SIGLEC15 SIKE1 SIRPD SKP2 SLAIN1 SLC10A5 SLC16A10 SLC16A14 SLC16A6 SLC17A5 SLC22A4 SLC25A24 SLC25A30 SLC27A1 SLC27A2 SLC29A3 SLC2A4 SLC30A3 SLC35D3 SLC36A1 SLC37A2 SLC39A11 SLC43A2 SLC45A3 SLC68A1 SLC6A16 SLC7A9 SLC9A5 SLC9D1 SLFNL1 SMARCD3 SMARCE1 SMIM10L2A SMIM17 SMIM22 SMKR1 SNX12 SOX18 SOX5 SP5 SPACA4 SPATA24 SPICE1 SPRYD4 SPTBN2 SPTLC3 SRD5A1 SRGAP2C SRMS SRPK3 SRRM3 SRSF12 SSBP2 SSH3 SSTR2 STAP2 STEAP1 STK38 STK40 STRIP2 STS STX12 SUDS3 SUSD2 SUSD6 SV2A SVIL SYBU SYNJ2BP SYP SYT7 SYTL3 TADA2B TAGLN TAOK3 TATDN3 TAX1BP1 TBC1D10B TBC1D2B TBC1D30 TBC1D8 TBC1D9 TBC1D9B TCAF2 TCF3 TCF7L1 TCHH TCP11L2 TCTA TECPR2 TEKTIP1 TERT TESC TFEB TGFB3 TGM1 THOC6 THTPA TIAM1 TIGD1 TIMELESS TINCR TLCD2 TLCD4 TLE5 TLN2 TM6SF2 TM7SF2 TM9SF4 TMCC2 TMED2 TMED6 TMEM106A TMEM130 TMEM145 TMEM198 TMEM40 TMEM62 TMOD4 TMSB15A TMT1B TMTC1 TNC TNFRSF19 TNK1 TOMM22 TPM2 TPM4 TRADD TRAF3 TRAM1L1 TRAPPC2 TREX2 TRIM47 TRIM55 TRIOBP TRPM4 TRPM8 TRPS1 TRPV2 TSC22D1 TSC22D4 TSEN15 TSHZ1 TSPAN31 TSPYL4 TTC33 TTC9C TTPA TUBA1A TUBA8 TUFT1 TVP23A TVP23C-CDRT4 TWF1 TXNRD1 UBN2 UHRF1 ULK1 UNC13B UNG UPK1A USP2 USP28 USP43 USP51 UST VASH1 VASH2 VAT1 VMAC VOPP1 VPS37D VPS4B VPS53 VWA1 VWDE WBP1L WBP4 WDR5 WDR77 WDR82 WIPI1 WNK2 WNT9A XPC XRCC3 YPEL5 ZACN ZBED2 ZBED8 ZBTB4 ZBTB41 ZBTB8B ZCCHC18 ZCCHC2 ZCCHC24 ZCCHC4 ZCWPW1 ZCWPW2 ZDHHC14 ZDHHC16 ZDHHC22 ZDHHC23 ZER1 ZFP62 ZFP90 ZFYVE21 ZKSCAN1 ZNF134 ZNF160 ZNF17 ZNF18 ZNF226 ZNF234 ZNF248 ZNF251 ZNF26 ZNF267 ZNF28 ZNF320 ZNF347 ZNF37A ZNF385B ZNF395 ZNF41 ZNF418 ZNF426 ZNF429 ZNF440 ZNF467 ZNF468 ZNF469 ZNF514 ZNF575 ZNF585B ZNF589 ZNF594 ZNF613 ZNF616 ZNF624 ZNF629 ZNF664 ZNF664-RFLNA ZNF674 ZNF678 ZNF680 ZNF716 ZNF737 ZNF750 ZNF765 ZNF766 ZNF791 ZNF804A ZNF816-ZNF321P ZNF836 ZNF844 ZNF845 ZNF850 ZNF860 ZNF875 ZNF91 ZNFX1 ZSCAN30 ZSWIM9 ZW10 ZYG11A

Column: mmc1.docx-2-Gene_Name
Caption: Multimedia component 1
Genes (10): HNRNPK HNRNPL PABPC1 PABPC4 PTBP1 SLIRP TPM1 TRIM21 XRCC5 XRCC6
